Paper: PMC10929835
Source: Rummagene, which extracts columns of genes from supplementary tables. Genes are given as human symbols even where the study used another organism, and not in the table's order.

Column: aging-16-205545-s002.pdf-2-From
Genes (9): ATP7A, ATP7B, DBT, DLD, FDX1, GCSH, LIAS, LIPT1, SLC31A1

Column: aging-16-205545-s002.pdf-2-To
Genes (12): ATP7A, ATP7B, DBT, DLAT, DLD, DLST, GCSH, LIAS, LIPT1, PDHA1, PDHB, SLC31A1

Column: aging-16-205545-s003.docx-10-Supplementary_Table_6_Prognostic_analysis_of_205_cuproptosis_phenotype-related_genes_using_a_univariate_Cox_regr
Genes (48): ABCD3, ACP1, AGPAT5, APLP2, ARF4, ARPC1A, ATP6AP2, CAPN7, CHPT1, COPB1, COPB2, COPS8, DIS3, DNAJC10, DSTN, EDEM3, EGLN1, ETFA, EXOC4, FBXW8, FNTA, GCLM, GFM1, GNAI3, HNRNPC, HSPA13, IFRD1, KCTD20, KDELR2, LACTB, MGAT4B, MITD1, MRPL13, NAF1, NEU1, PGK1, PLS3, PRMT6, RANBP9, RIOK3, RPAP3, SCO1, SCOC, SH3BGRL3, SH3GLB1, SLC30A7, SLC33A1, SLC4A7

Column: aging-16-205545-s003.docx-11-ARPC5
Genes (49): ARL4C, BTN3A2, CBLN2, CD164, CHIC2, CHST2, CKAP4, DNAJB9, DUSP6, DYNLT1, ERI1, FAM162A, FBXO6, FHL1, FSCN1, GNS, GTF2H2, GYS1, HAUS1, HEXB, HSPB1, IKBIP, IRF2, KBTBD2, KLF10, MAD2L1, MANEA, MRPS28, NOP10, NRCAM, P4HB, PAICS, PDE4B, PLEKHF2, PLOD3, POLR2E, POLR2J, PPDPF, RECQL, RHOA, RNF145, RNF149, RPL22L1, RPL35, RPS26, SALL1, SCRG1, SLC16A4, SNAP91

Column: aging-16-205545-s003.docx-12-SAE1
Genes (49): ARRDC3, C5AR1, CASP1, CD163, CD58, CD99, CDKN3, CEBPB, CMBL, COL4A2, COXFA4L2, EIF4EBP1, EMILIN1, FAS, FCER1G, FERMT2, FJX1, FLNA, FN1, FZD6, GAP43, GLIPR1, GLUL, HERPUD2, IFI16, IGFBP5, LOXL1, LSM4, LSM7, LUM, LY75, MIF, NUCB1, OSMR, OXTR, PDGFC, PFN1, PLA2G4A, PPIB, PRDX4, PTPN12, PYGL, RNASE4, S100A16, SDC2, SEC61A1, SHCBP1, SLC43A3, SMC4

Column: aging-16-205545-s003.docx-13-ANGPT2
Genes (49): ALOX5AP, BCL2A1, BHLHE40, C1QC, C1R, C1S, CA12, CAV1, CFI, CKS2, CLEC5A, CLIC1, COL4A1, COL5A2, CSRP2, CTSC, DIRAS3, EN1, ENPEP, FABP5, FZD7, GBP1, GEM, GPNMB, LAMB1, LGALS1, LIPG, LPL, LY96, MDK, MEST, MGST1, MYOF, NAMPT, NMB, NUPR1, PBK, PCOLCE2, PKIB, PLOD2, PROS1, S100A11, S100A4, S100A8, SEC61G, SERPINE1, SLC16A3, SLC2A10, SNAI2

Column: aging-16-205545-s003.docx-14-MOXD1
Genes (6): ADM, CHI3L2, CXCL14, FABP7, IGFBP2, SLC10A4
